Paper: PMC9314400 (part 2 of 19)
Source: Rummagene, which extracts columns of genes from supplementary tables. Genes are given as human symbols even where the study used another organism, and not in the table's order.

Column: 41467_2022_31950_MOESM17_ESM.xlsx-C4EC_non-DM_DEGs-Unnamed_0; 41467_2022_31950_MOESM15_ESM.xlsx-MFB_non-DM_DEGs-Unnamed_0
Caption: Supplementary Dataset 14
Genes (659): ABCA6, ABCA8, ACAN, ACTA2, ACTB, ACTC1, ADAMTS1, ADAMTS6, ADGRA2, ADGRF5, ADH1B, ADH1C, ADIRF, ADM, AFDN, AHNAK, AIF1L, AIMP1, AKAP13, ALDH2, ALKAL2, ALKBH5, ANAPC5, ANGPT1, ANO1, ANXA5, APEX1, APLP2, APOC1, APOE, AR, ARHGAP28, ARHGEF10, ARHGEF2, ARID5B, ARLN, ARPC1B, ARRDC3, ASPN, ATF3, ATP2B1, ATXN2, B2M, BABAM1, BBX, BCAM, BCL2, BCL6, BEX3, BGN, BHLHE41, BMPER, BRD2, BRI3, BRWD1, BTBD2, BTG2, C11orf96, C1QTNF1, CAB39L, CALD1, CALM2, CAMK2N1, CAMTA1, CAPZB, CAT, CAV1, CAV2, CBX1, CCDC3, CCL2, CCN1, CCN2, CCN5, CCND1, CCND2, CCND3, CCNG2, CCNL1, CD151, CD248, CD44, CD46, CD63, CD74, CD79B, CD81, CD9, CDC50A, CDH11, CEBPB, CEBPD, CEP126, CEP170, CFD, CFH, CHID1, CHRAC1, CHST7, CILP, CITED2, CLIC4, CLSTN2, CLTA, CLU, CMKLR1, CNN1, CNN3, CNOT12, COL14A1, COL15A1, COL18A1, COL1A1, COL1A2, COL3A1, COL5A3, COL6A1, COL6A3, COMP, COX6A1, COXFA4L2, CPE, CPM, CPNE3, CPXM2, CRABP2, CREB3L2, CRELD1, CRIP1, CRIP2, CRIPT, CRYAB, CSAD, CSDC2, CSGALNACT1, CSKMT, CSRNP1, CSRP1, CSRP2, CTHRC1, CXCL14, CYBRD1, CYGB, CYP1B1, CYP20A1, CYTIP, DAB2, DDIT3, DDX17, DDX50, DEFB1, DEMA1, DENND2B, DEPP1, DES, DIXDC1, DKK3, DLX5, DNAJB1, DNAJB14, DNAJB4, DPT, DSEL, DST, DSTN, DUSP1, ECH1, ECHDC2, ECM1, ECRG4, EDIL3, EEA1, EEF1B2, EEF1D, EFHD1, EGR1, EGR2, EIF1B, EIF4A2, ELANE, ELF1, ELN, EMP1, EMP2, EMP3, ENDOD1, ENDOG, ENO1, ENPP1, ENTPD1, EPB41L2, EPHA3, ESR1, F3, FAHD2A, FAM133B, FAM13A, FAM153A, FAM229B, FAU, FBLN2, FBLN5, FBXL3, FBXO32, FDFT1, FGF10, FGL2, FHL5, FILIP1, FILIP1L, FKBP5, FLCN, FLNA, FMOD, FNBP4, FOSB, FOXC1, FRMD3, FRY, FRZB, FTL, FZD7, GADD45A, GADD45B, GADD45G, GAS1, GAS7, GATD3, GBP1, GBP2, GCC2, GJA1, GKAP1, GLIPR1, GLIS2, GLT8D2, GLUL, GNAL, GOLGA2, GOLGA4, GOLGA7, GPATCH2L, GPNMB, GPRC5C, GSTA4, GSTM5, GUCY1A2, GULP1, H2AZ1, H4C3, HACD4, HBP1, HECTD1, HES1, HEXIM1, HGF, HIGD1A, HIKESHI, HLA-A, HLA-B, HLA-C, HLA-DRB1, HMGN2, HMGN3, HNRNPH1, HNRNPK, HOOK1, HS3ST1, HSD11B1, HSPB1, HSPB6, HSPB7, HSPB8, HTRA1, ID2, ID4, IER2, IER5L, IFI6, IGF1, IGF2, IGFBP2, IGFBP5, IGFBP7, IGSF21, IGSF8, IL1R1, ILK, INTS6, IRF1, IRS2, ITGBL1, ITM2B, JAG1, JAK2, JMJD1C, JOSD2, JUND, KANK2, KANSL1, KCNA5, KCNAB1, KCNMA1, KCTD12, KCTD9, KERA, KLF9, KLHL23, LARP1, LDOC1, LEPR, LGALS1, LGALS3, LHFPL6, LIFR, LOXL1, LRP1, LRRC17, LSM7, LTAP1, LTBP1, LTBP2, LTBP4, LTN1, LUC7L, MAFB, MAFF, MAGED2, MAOB, MAP1B, MAP3K2, MARCKSL1, MCL1, MDK, MEDAG, METTL5, METTL9, MFAP5, MFGE8, MGLL, MGST1, MICAL1, MLEC, MLLT6, MMP2, MOB2, MRPL12, MRPL9, MSRB3, MSX1, MT1E, MT1M, MT1X, MT2A, MXRA5, MYH11, MYH9, MYL6, MYL9, MYLK, MYOC, MYOF, N4BP2L2, NACA, NAP1L1, NAV3, NBEAL1, NBR1, NDC80, NDRG2, NDUFA10, NDUFA3, NDUFAF3, NDUFC1, NET1, NEXN, NFIL3, NFIX, NFKBIA, NFYB, NHSL2, NISCH, NKTR, NME4, NOP53, NOVA1, NOX4, NPNT, NPTN, NR1D1, NR2F2, NR4A1, NUDT4, OLFML2B, OSR1, OSTN, PABPC1, PAIP2, PALLD, PBXIP1, PCBP2, PCM1, PCOLCE2, PCP4, PCSK7, PDGFRB, PDK4, PDLIM3, PDLIM4, PDZRN4, PERP, PFDN5, PGAM2, PGF, PGM5, PHF20, PHLDA3, PI16, PIGP, PKDCC, PLA2G2A, PLN, PLPP1, PLPP3, PLXDC2, PLXND1, PNPLA2, PNRC1, POGZ, POSTN, PPDPF, PPDPFL, PPL, PPM1A, PPM1L, PPP1CB, PPP1R12A, PPP1R12B, PPP1R14A, PPP1R15A, PPP4R3A, PRKAA1, PRKAR1A, PRKAR2B, PROCR, PRRX2, PSAP, PSMB9, PSMD12, PTEN, PTGDS, PTGIR, PTGR1, PTN, PTPRG, PYCARD, RAB11FIP2, RAB1A, RAB5B, RACK1, RAMP1, RARRES1, RARRES2, RASD1, RASL12, RBM25, RBM3, RBP1, RERGL, RFC1, RGCC, RGS5, RGS7BP, RHOB, RHOBTB3, RNF167, RNF24, ROBO3, ROCK1, RRBP1, RSL1D1, S100A10, S100A11, S100A13, S100A4, S100A6, SAP30BP, SAT1, SAV1, SBNO1, SCAF11, SCARA3, SCARA5, SCCPDH, SCUBE2, SDF2, SELENBP1, SELENOP, SELENOW, SERINC3, SERPINE1, SERPINE2, SERPINF1, SERPING1, SESN3, SESTD1, SETX, SFRP1, SH3BGR, SH3BGRL, SH3BGRL3, SH3PXD2B, SHC2, SHOX2, SHROOM3, SIRAL2, SIX1, SKP1, SLC12A2, SLC19A2, SLC25A3, SLC25A4, SLC25A6, SLC2A3, SLC38A1, SLC3A2, SLC44A2, SLC7A2, SLIT3, SLITRK4, SLMAP, SLPI, SMARCA1, SMARCD3, SMCHD1, SMOC1, SMTN, SNCG, SNRPC, SOCS3, SORBS2, SORT1, SOX4, SPARC, SPARCL1, SPEN, SPOCK3, SPON2, SPRY1, SPTBN1, SRD5A2, SRP9, SRPX, SRRM2, SRSF7, SSR3, STEAP4, SULF1, SUMO3, SUSD5, SYNE1, SYNE2, SYNE3, SYNM, SYT1, TAF1C, TAGLN, TAGLN2, TAPBPL, TBX2, TCEAL7, TECR, TERF2IP, TFPI, TGM2, THBS4, THY1, TIMP1, TIMP2, TIPARP, TLCD2, TLN1, TM4SF1, TMEM100, TMEM109, TMEM176A, TMEM176B, TMEM181, TMEM183A, TMEM263, TMEM37, TMEM43, TMEM54, TMSB10, TMSB4X, TNRC6A, TNXB, TOB2, TOMM7, TOP1, TOR1AIP1, TOX2, TPBG, TPD52L1, TPM1, TPM2, TPM4, TPPP3, TPT1, TRAPPC1, TRIB1, TRIOBP, TSC22D1, TSC22D3, TSHZ2, TSPAN3, TSPAN8, TUBA1A, TUBA1B, TUBB, TUBB6, TUT4, TXNIP, TYMP, UAP1, UBA52, UBALD2, UBC, UBE2B, UBE3A, VAMP2, VAPA, VASN, VCAN, VCL, VEZT, VMP1, VWF, WEE1, WFDC1, WFDC2, WSB1, WTIP, YBX3, YPEL3, YWHAH, YWHAQ, ZBTB16, ZBTB7A, ZC3H6, ZEB2, ZFAND5, ZFHX4, ZFP36, ZFP36L2, ZNF385D, ZNF503, ZNF638, ZNF91

Column: 41467_2022_31950_MOESM17_ESM.xlsx-C4EC_DMED_DEGs-Unnamed_0; 41467_2022_31950_MOESM15_ESM.xlsx-MFB_DMED_DEGs-Unnamed_0
Caption: Supplementary Dataset 14
Genes (1224): A2M, A4GALT, AATF, ABCA6, ABHD14B, ABR, ACADM, ACADVL, ACAN, ACKR3, ACO1, ACTA2, ACTB, ACTC1, ACTG1, ACTG2, ACTN1, ACTR2, ACTR3, ADAMTS1, ADAMTS5, ADCY5, ADGRA2, ADGRD1, ADGRF5, ADGRL3, ADH1C, ADM, ADRM1, AEBP1, AFF4, AGO1, AGT, AHNAK, AHNAK2, AHR, AK2, AKAP1, AKAP12, AKAP13, AKAP17A, AKR1A1, AKR1C1, AKR1C2, ALDH1A1, ALDOA, ALG13, ALKBH5, ALYREF, ANAPC5, ANGPT1, ANGPT2, ANGPTL1, ANKFY1, ANKIB1, ANKRD12, ANKRD37, ANKRD9, ANXA1, ANXA11, AP2B1, APBB2, APOE, APOL1, APOL3, APOLD1, AQP3, AR, ARF1, ARFIP2, ARHGAP20, ARHGAP35, ARHGDIA, ARHGEF10, ARID1B, ARID5A, ARID5B, ARIH1, ARL6IP1, ARLN, ARPC3, ARPC5, ATF3, ATG12, ATP1B3, ATP2B1, ATP2B4, ATP5F1B, ATP5MC2, ATP5ME, ATP6AP1, ATP6V0B, ATXN10, ATXN2, AUP1, AVPI1, AXL, AZIN1, B4GALT1, B4GALT5, BAG3, BAG5, BANF1, BCAM, BCAS2, BCCIP, BCL6, BCS1L, BDH2, BEX4, BHLHE41, BIN1, BIRC2, BLOC1S1, BLVRA, BMP5, BNC2, BOC, BRD10, BRD2, BRD4, BRD7, BRD9, BTBD2, BTG2, BUD31, BZW1, C11orf24, C11orf96, C18orf21, C19orf25, C1QTNF1, C1QTNF7, C1RL, C1S, C1orf21, C2CD5, C2orf68, C3, CA3, CAB39, CALHM2, CALM1, CALM2, CAPZB, CAST, CAVIN2, CBX1, CCDC107, CCDC12, CCDC3, CCDC47, CCDC71L, CCDC8, CCDC85B, CCN1, CCN2, CCN5, CCND1, CCND2, CCNK, CCNL1, CCT2, CCT5, CCT6A, CCT7, CD151, CD34, CD40, CD44, CD79B, CDC37, CDC42, CDC42EP2, CDC5L, CDH11, CDKN1A, CDKN1C, CDV3, CEBPA, CEBPB, CEBPD, CEBPG, CELF2, CEP170, CEP57, CERS2, CES1, CFD, CFH, CHCHD10, CHD1, CHMP1B, CHORDC1, CHPT1, CHRDL1, CHURC1, CITED2, CKB, CKLF, CKS1B, CLCN7, CLDND1, CLIC1, CLIC4, CLK1, CLK4, CLPP, CLSTN1, CLSTN2, CLU, CMBL, CMIP, CMPK1, CMTM3, CNN1, CNN3, CNOT4, CNRIP1, CNTFR, COL14A1, COL15A1, COL16A1, COL1A1, COL1A2, COL3A1, COL5A3, COL6A1, COL6A3, COMMD6, COMMD7, COMP, COPB2, COPS9, COX14, COX19, COX5A, COX6A1, COX7A1, CPED1, CPM, CPSF6, CREB5, CREBBP, CREBRF, CRELD1, CREM, CRIM1, CRIP2, CRISPLD2, CRLF1, CRTAP, CRY2, CRYAB, CSDC2, CSGALNACT1, CSNK1A1, CSNK1G3, CSRNP1, CSRP1, CST3, CTHRC1, CTSA, CTSB, CTSH, CTSK, CTSO, CTSS, CWC22, CXCL12, CXCL14, CXXC5, CYBRD1, CYC1, CYCS, CYP4B1, CYTL1, DALRD3, DARS1, DBI, DBN1, DCTD, DCTN2, DCUN1D3, DCXR, DDA1, DDT, DDX17, DDX21, DDX3X, DDX3Y, DDX5, DDX50, DECR1, DEFB1, DEPP1, DERL1, DES, DHRS3, DHX36, DIO2, DIPK2A, DKK3, DLC1, DLG1, DLX5, DMPK, DNAJA1, DNAJB4, DNAJC19, DNAJC7, DNMT1, DNTTIP1, DOCK1, DPF2, DPM2, DPP7, DPT, DRG1, DSEL, DSTN, DTNA, DUS1L, DUSP1, DUSP6, DUSP8, DYNC1I2, DYNC2I1, DYNLL2, DYNLT1, DYNLT3, EBF1, EBPL, ECH1, ECI2, ECM1, ECM2, ECRG4, EDNRA, EFCAB14, EFHD1, EGR1, EGR2, EIF1, EIF1B, EIF2AK2, EIF2AK4, EIF2S2, EIF4A1, EIF4G1, EIF5AL1, ELOC, EMC3, EMC7, EMD, EMG1, EMP1, ENY2, EP300, EPHA3, EPHX1, ERAP2, ERGIC2, ERGIC3, ERLEC1, ERRFI1, ESAM, ESR1, ETAA1, EXOC1, EXOSC7, EZH1, EZR, F3, FABP4, FAHD2A, FAM107A, FAM117A, FAM120B, FAM133B, FAM13C, FAM171B, FAM174C, FAM184A, FAM3A, FARSA, FAU, FAXDC2, FBLN1, FBLN5, FBLN7, FBXL22, FBXL3, FBXO21, FBXO32, FCHSD2, FHL1, FHL2, FIGN, FILIP1, FILIP1L, FKBP5, FLCN, FMO2, FMOD, FNDC1, FNDC4, FOS, FOSB, FOXN3, FRG1, FRMD6, FRS2, FSTL1, FSTL3, FTL, FXYD5, FYTTD1, FZD8, GABARAP, GABARAPL1, GADD45A, GADD45B, GADD45G, GALK1, GALNT11, GALNT15, GAPDH, GATA6, GATAD1, GDF11, GEM, GFUS, GJA4, GJC1, GKAP1, GLIS2, GLRX, GLRX5, GLUL, GNAQ, GNG5, GOLGA2, GOLGA4, GOLIM4, GON4L, GON7, GPAA1, GPC6, GPNMB, GPR183, GPRC5A, GPX1, GPX3, GSE1, GUCY1A2, GULP1, GYG1, GYPC, H2AZ1, H3-3B, H4C3, HACD4, HAX1, HCFC2, HDAC6, HDGF, HDLBP, HECTD4, HERC4, HERPUD1, HES1, HES4, HEXIM1, HGF, HIF1A, HIF3A, HIKESHI, HIP1, HIPK2, HK1, HLA-A, HLA-C, HLA-DRB1, HMGN5, HNMT, HNRNPA0, HNRNPC, HNRNPF, HNRNPH3, HNRNPK, HNRNPL, HOOK3, HOXA10, HOXC10, HOXD10, HSD11B1, HSD17B10, HSF1, HSP90B1, HSPA1B, HSPA4, HSPA5, HSPA8, HSPA9, HSPB1, HSPB2, HSPB6, HSPB8, HSPBP1, HSPH1, HTRA1, ID1, ID3, ID4, IDH3B, IDI1, IER2, IER3, IER3IP1, IER5, IER5L, IFI16, IFI27L2, IFIT3, IFT52, IFT88, IGF2, IGFBP3, IGFBP4, IGFBP5, IGFBP7, IL11RA, IL1R1, IL34, ILK, IMP3, IMPDH2, INMT, INTS6, IRF1, IRF2, IRF2BP2, IRF2BPL, IRS2, ISG15, ISL1, ISOC2, ITGA5, ITGBL1, ITM2C, IWS1, JADE1, JAK1, JDP2, JMJD6, JMJD8, JUNB, JUND, KANK2, KCNAB1, KCNE4, KCNMB1, KCTD12, KCTD9, KDELR2, KIF5B, KIFBP, KITLG, KLF12, KLF2, KLF3, KLF4, KLF6, KLF9, KLHL9, KMT5B, KRAS, KRCC1, KXD1, LAPTM4B, LARP1, LASP1, LDHA, LGALS3, LGALS3BP, LGMN, LHFPL6, LIMS2, LIN52, LITAF, LMNA, LMO3, LMOD1, LRP1, LRP6, LRRC10B, LRRC14, LRRC41, LRRFIP1, LRRFIP2, LRRN4CL, LSM2, LSM7, LTAP1, LTBP1, LTBP2, LTBP3, LUC7L, LUC7L3, LUM, LY6E, MAFB, MAFF, MAGED2, MAGOH, MAGOHB, MAN1A1, MAN1A2, MAN1C1, MAN2A2, MAN2C1, MAP1LC3B, MAP4K4, MAPK1IP1L, MAPRE1, MARCKS, MAT2A, MATN2, MCL1, MCRIP1, MDH1, MDH2, MDK, MED13L, MED21, MEDAG, METRNL, MFAP2, MFGE8, MFSD6, MGLL, MGP, MICAL1, MID1IP1, MIF, MKNK2, MLLT6, MMP14, MMP23B, MMP3, MOB2, MPHOSPH8, MPP1, MPP7, MRC2, MRFAP1, MRGPRF, MRPL10, MRPL20, MRPL34, MRPL51, MRPL54, MRPS15, MRPS6, MT1E, MT1M, MT1X, MT2A, MXRA5, MYADM, MYC, MYCBP2, MYH10, MYH9, MYL6, MYL9, MYLK, MYO6, MYOC, MYOF, N4BP2L2, NAMPT, NANS, NAPA, NAV1, NAXD, NBEAL1, NBN, NCAM1, NCS1, NDUFA11, NDUFA13, NDUFAF3, NDUFB1, NDUFB10, NDUFB6, NDUFB8, NDUFC2, NDUFV2, NEGR1, NEMF, NENF, NES, NET1, NEXN, NFASC, NFATC2, NFIA, NFIB, NFIX, NFKBIA, NHLRC3, NHSL2, NIBAN1, NICOL1, NINJ1, NMB, NMRAL1, NMT1, NNMT, NOP10, NOPCHAP1, NOTCH3, NOVA1, NPC2, NPEPPS, NR1H2, NR2F2, NR3C1, NR4A1, NR4A2, NR4A3, NRBF2, NRDC, NRP1, NSA2, NTRK2, NUDC, NUDT16, NUDT3, NUDT4, NUMA1, NXN, OAF, OAT, ODC1, OGN, OLFML1, OLFML3, OSER1, OSR1, OSTM1, OTUD5, PABPC4, PAIP2, PALLD, PAPSS1, PARVB, PBXIP1, PCBP2, PCDH18, PCDHB4, PCF11, PCM1, PCNX4, PCOLCE, PCOLCE2, PCP4, PCYOX1, PDCD6, PDE1A, PDE4DIP, PDGFRL, PDHB, PDIA6, PDK4, PDLIM3, PDLIM4, PDLIM5, PDLIM7, PDS5B, PDZRN4, PEF1, PEMT, PENK, PER1, PER2, PER3, PFN1, PGF, PGGT1B, PGM2L1, PGM5, PHB2, PHF3, PHLDA1, PHLDA3, PHPT1, PHYKPL, PI16, PID1, PIGP, PIK3C2A, PIK3R1, PIR, PITHD1, PKM, PLA2G2A, PLCB1, PLCB4, PLN, PLS3, PLSCR4, PLXNA2, PLXNB2, PLXND1, PMF1, PMP22, PMPCB, PNRC1, PNRC2, POLR1C, POLR2C, POMP, POP5, POR, PPDPF, PPDPFL, PPIL4, PPP1CB, PPP1R12C, PPP1R14A, PPP1R15A, PPP1R1A, PPP1R2, PPP4R3A, PPP6R3, PRDX1, PRDX6, PRELID1, PRKAA1, PRKAR1A, PRKRA, PROS1, PRRC2B, PRRX1, PRRX2, PRUNE2, PSENEN, PSMA2, PSMB8, PSMD13, PSMD2, PSMD3, PSMD7, PSMD8, PTGDS, PTGR1, PTMS, PTN, PTP4A1, PTP4A3, PTPMT1, PTPRF, PUM1, PXDC1, PYCARD, RAB30, RAB32, RAB3GAP1, RAB5B, RAB5IF, RAB7A, RAD23A, RALBP1, RALY, RAMP1, RAMP2, RAN, RARRES2, RASD1, RASL12, RBM23, RBM39, RBM42, RBM8A, RBMS1, RBMS3, RBP1, RBP4, RERGL, REXO2, RGCC, RGMA, RGS12, RGS2, RGS3, RHEB, RHOB, RHOQ, RILPL2, RNASE4, RND3, RNF115, RNF126, RNF13, RNF169, RNF213, RNF40, RNH1, RNMT, ROCK1, ROMO1, RRAGD, RRAS, RRBP1, RSL1D1, RTN3, RTN4, RTRAF, RUNX1T1, RWDD1, RXRA, S100A10, S100A11, S100A16, S100A4, S100A6, S1PR3, SACK1D, SAT1, SAYSD1, SBDS, SBF2, SBSPON, SCAND1, SCARA5, SCN1B, SDC2, SDF2, SDHD, SEC22B, SEC24D, SELENOM, SELENOP, SELENOW, SERINC3, SERPINB6, SERPINE1, SERPINF1, SERTAD1, SESN3, SETBP1, SFPQ, SFRP1, SFRP2, SFRP4, SGK1, SGMS1, SH3BGRL, SH3BGRL3, SH3KBP1, SHC2, SHLD2, SHPRH, SHROOM1, SIRAL2, SIX1, SKI, SLBP, SLC11A2, SLC19A2, SLC20A2, SLC25A1, SLC25A36, SLC25A4, SLC25A5, SLC26A2, SLC2A4, SLC35E2B, SLC35F6, SLC37A3, SLC38A1, SLC39A3, SLC43A3, SLC52A2, SLC5A3, SLC6A8, SLIT2, SLMAP, SLPI, SMAD2, SMAP2, SMARCA5, SMARCD3, SMDT1, SMIM12, SMIM29, SMIM3, SMPDL3A, SMTN, SNF8, SNRPF, SNTA1, SNTB2, SNX1, SNX2, SNX3, SNX5, SOCS3, SORBS1, SOX4, SPAG7, SPARC, SPATA20, SPATS2L, SPCS1, SPCS3, SPOCK1, SPOCK3, SPON2, SPRYD3, SQSTM1, SRA1, SRFBP1, SRGN, SRM, SRP14, SRP19, SRRM1, SRSF10, SRSF5, SSBP3, SSPN, SSR3, ST3GAL4, STAT3, STEAP4, STIM2, STK24, STK38, STK38L, STX16, STX7, SULF1, SUMF1, SURF4, SVIP, SWI5, SYF2, SYNM, SYPL1, SYTL2, TAF12, TAF1C, TAGLN, TAGLN2, TAOK3, TAPBPL, TBX3, TBXA2R, TCAF1, TCEAL2, TCEAL3, TCEAL7, TERF1, TGFB1I1, THBD, THBS1, THBS4, THRA, THY1, TIAL1, TIMCC, TIMM17A, TIMM50, TIMP1, TIMP3, TIPARP, TJP1, TKT, TLCD2, TLN2, TLNRD1, TM4SF1, TMA7, TMBIM4, TMC3, TMCO1, TMEM100, TMEM109, TMEM115, TMEM183A, TMEM203, TMEM256, TMEM259, TMEM91, TMOD2, TNC, TNFAIP3, TNFRSF12A, TNFRSF1A, TNRC6A, TNRC6B, TNRC6C, TNXB, TOLLIP, TP53RK, TPGS1, TPGS2, TPM1, TPM2, TPM4, TRA2B, TRAM1, TRAPPC3, TRAPPC6B, TRIAP1, TRIB1, TRIM8, TRIP6, TRMT13, TSC22D1, TSC22D3, TSHZ2, TSKU, TSPAN13, TSPAN18, TSPAN3, TSPAN4, TSPO, TSPYL2, TTC17, TTC28, TTC3, TTLL7, TUBA1A, TUBA1C, TUBB4B, TUBD1, TUSC1, TWF1, TXN2, TXNL1, TXNL4A, TYMP, UAP1, UBA52, UBALD2, UBB, UBC, UBE2A, UBE2B, UBE2D2, UBE2E3, UBE2G2, UBE2H, UBE2J2, UBE2L3, UBE2R2, UBE3A, UBE3C, UBLCP1, UFSP2, UNC119, UPF2, UQCC5, USP34, VAPA, VASN, VASP, VAT1, VCAM1, VCF1, VDAC2, VEGFA, VEZT, VMP1, VPS13C, VPS41, VPS72, WASF2, WDR1, WDR45B, WDR82, WDR83OS, WEE1, WFDC1, WSB1, XAF1, XBP1, YBX1, YBX3, YEATS4, YIF1A, YWHAG, YWHAH, YWHAQ, YWHAZ, ZBTB16, ZBTB4, ZBTB44, ZC3H6, ZEB2, ZFHX3, ZFHX4, ZFP14, ZFP36, ZFP36L2, ZHX3, ZMYND8, ZNF268, ZNF280D, ZNF292, ZNF324, ZNF331, ZNF37A, ZNF431, ZNF503, ZNF618, ZNF652, ZNF83, ZYX

Column: 41467_2022_31950_MOESM18_ESM.xlsx-gene_list-oxidative_phosphorylation
Caption: rehydration, antigen retrieval, and blocking, and then incubated with appropriate primary antibodies (Supplementary Data **15**)  Supplementary Dataset 15
Genes (128): ABCD1, ACTN3, AFG1L, AK4, ATP5F1A, ATP5F1B, ATP5F1C, ATP5F1D, ATP5F1E, ATP5MC1, ATP5MC2, ATP5MC3, ATP5ME, ATP5MF, ATP5MG, ATP5PB, ATP5PD, ATP5PF, ATP5PO, ATP7A, ATPSCKMT, BID, CCNB1, CDK1, CHCHD10, COA6, COQ9, COX10, COX15, COX4I1, COX4I2, COX5A, COX5B, COX6A1, COX6A2, COX6B1, COX6C, COX7A1, COX7A2, COX7A2L, COX7B, COX7C, COX8A, COXFA4, CYC1, CYCS, DLD, DMAC2L, DNAJC15, DNAJC30, FXN, ISCU, MECP2, MLXIPL, MSH2, MT-CO1, MYOG, NDUFA1, NDUFA10, NDUFA11, NDUFA12, NDUFA13, NDUFA2, NDUFA3, NDUFA5, NDUFA6, NDUFA7, NDUFA8, NDUFA9, NDUFAB1, NDUFAF1, NDUFB1, NDUFB10, NDUFB11, NDUFB2, NDUFB3, NDUFB4, NDUFB5, NDUFB6, NDUFB7, NDUFB8, NDUFB9, NDUFC1, NDUFC2, NDUFC2-KCTD14, NDUFS1, NDUFS2, NDUFS3, NDUFS4, NDUFS5, NDUFS6, NDUFS7, NDUFS8, NDUFV1, NDUFV2, NDUFV3, NIPSNAP2, NUPR1, PARK7, PDE12, PGK1, PGK2, PINK1, PPIF, RHOA, SDHA, SDHAF2, SDHC, SDHD, SHMT2, SLC25A23, SLC25A33, SNCA, STOML2, SURF1, TEFM, UQCC2, UQCC3, UQCR10, UQCR11, UQCRB, UQCRC1, UQCRC2, UQCRFS1, UQCRH, UQCRHL, UQCRQ, VCP

Column: 41467_2022_31950_MOESM18_ESM.xlsx-gene_list-glycolysis
Caption: rehydration, antigen retrieval, and blocking, and then incubated with appropriate primary antibodies (Supplementary Data **15**)  Supplementary Dataset 15
Genes (27): ADPGK, ALDOA, ALDOB, ALDOC, BPGM, ENO1, ENO2, ENO3, FOXK1, FOXK2, GAPDH, GAPDHS, GCK, GPI, HK1, HK2, HK3, PFKL, PFKM, PFKP, PGAM1, PGAM2, PGK1, PGM2L1, PKLR, PKM, TPI1

Column: 41467_2022_31950_MOESM18_ESM.xlsx-gene_list-Triglyceride_metabolism
Caption: rehydration, antigen retrieval, and blocking, and then incubated with appropriate primary antibodies (Supplementary Data **15**)  Supplementary Dataset 15
Genes (101): AADAC, ABHD5, ACSL1, ACSL4, AGMO, APOA1, APOA2, APOA4, APOA5, APOB, APOBEC1, APOBR, APOC1, APOC2, APOC3, APOE, APOH, ATG14, C3, CAT, CAV1, CAV3, CETP, CNEP1R1, CPS1, CPT1A, CTDNEP1, CYP2E1, DDHD2, DGAT1, DGAT2, FABP1, FABP12, FABP2, FABP3, FABP4, FABP5, FABP6, FABP7, FABP9, FBXW7, FGF21, FITM2, G6PC1, GK, GK2, GK3, GK5, GNB3, GPAM, GPAT2, GPAT3, GPAT4, GPLD1, GPX1, INSIG1, INSIG2, LDLR, LIPC, LIPE, LIPF, LIPG, LMF1, LPIN1, LPIN2, LPIN3, LPL, MGLL, MOGAT1, MOGAT2, MOGAT3, NKX2-3, NR1H2, NR1H3, PANK2, PCK1, PCK2, PCSK9, PIK3CG, PLAAT3, PLIN5, PNLIPRP2, PNPLA1, PNPLA2, PNPLA3, PNPLA4, PNPLA5, PTPN11, RGN, SCARB1, SEL1L, SERPINA12, SIK1, SIRT1, SLC22A4, SLC27A1, SLC27A5, SORL1, SREBF1, TBL1XR1, THRSP

Column: 41467_2022_31950_MOESM18_ESM.xlsx-gene_list-TOP_DEGs_of_Endothelial_cells_from_different_sources
Caption: rehydration, antigen retrieval, and blocking, and then incubated with appropriate primary antibodies (Supplementary Data **15**)  Supplementary Dataset 15
Genes (91): ABI3BP, ACE, APOE, ARL4A, AZIN1, BGN, C1orf54, CA4, CCL21, CD200, CD300LG, CD63, CLU, CP, CRIP1, CST3, CXCL12, DUSP1, EDN1, EHD4, FBLN2, FBLN5, FGL2, FLT4, FXYD6, GADD45G, GJA4, GJA5, GLUL, GMFG, GNG11, GPIHBP1, GPM6A, HEY1, HS3ST1, ICAM1, ID1, IER2, IGFBP3, IGFBP4, IGFBP5, IL6ST, KDR, LBP, LCN2, LRG1, LYVE1, MAF, MARCKS, MECOM, MGP, MMRN1, NR2F2, PARD6G, PDPN, PLAT, PLPP3, PLVAP, PRELP, PROX1, PTGS1, PTPRR, RELN, RGCC, RNASE4, RSAD2, S100A6, SAT1, SCN1B, SEMA3G, SGK1, SLC6A6, SOX17, SPARC, SPARCL1, STAB1, STMN2, TGFBR2, THRSP, THY1, TIMP2, TIMP3, TM4SF1, TMEM176A, TMEM176B, TMSB10, TSC22D1, TSPAN13, VCAM1, VEGFC, VWF

Column: 41467_2022_31950_MOESM18_ESM.xlsx-gene_list-muscle_contraction
Caption: rehydration, antigen retrieval, and blocking, and then incubated with appropriate primary antibodies (Supplementary Data **15**)  Supplementary Dataset 15
Genes (228): ABCC9, ACTA1, ACTA2, ACTN2, ACTN3, ADRA1A, AGT, ALDOA, ANK2, ANKRD2, APBB1, APBB2, ARG2, ARHGEF11, ASPH, ATP1A1, ATP1A2, ATP1B1, ATP2B4, ATP8A2, BDKRB2, CACNA1C, CACNA1D, CACNA1G, CACNA1H, CACNA1S, CACNA2D1, CACNB2, CALD1, CAMK2D, CASQ2, CAV3, CCDC78, CD38, CERT1, CHRM3, CHRNA1, CHRNB1, CHRNB2, CHRNB4, CHRND, CHRNE, CHRNG, CKMT2, CLCN1, COMP, CRYAB, CSRP3, CXCR4, DCANP1, DES, DLG1, DMD, DMPK, DRD1, DRD2, DTNA, EDN1, EDN2, EDN3, EDNRA, EDNRB, EMD, FGF12, FKBP1B, FXYD1, GAA, GALR2, GAMT, GDNF, GJA1, GJC1, GLRA1, GNAO1, GPD1L, GRIP2, GRK2, GSN, HCN4, HOMER1, HRC, HSBP1, HTR1D, HTR2A, HTR2B, HTR7, JSRP1, KCNA5, KCND3, KCNE1, KCNE2, KCNE3, KCNE4, KCNE5, KCNH2, KCNIP2, KCNJ12, KCNJ2, KCNJ3, KCNJ5, KCNJ8, KCNMA1, KCNN2, KCNQ1, KLHL41, LMOD1, LMOD2, LMOD3, LOC102723475, LTB4R, MAP2K3, MAP2K6, MKKS, MTOR, MYBPC1, MYBPC2, MYBPC3, MYH1, MYH11, MYH13, MYH14, MYH2, MYH3, MYH4, MYH6, MYH7, MYH8, MYL1, MYL11, MYL2, MYL3, MYL4, MYL6, MYL6B, MYLK, MYLK2, MYOF, MYOM1, MYOM2, MYOM3, MYOT, NEDD4L, NEUROG1, NKX2-5, NMUR1, NOS1, NUP155, OXTR, P2RX2, P2RX3, P2RX6, PABPN1, PGAM2, PIK3C2A, PIK3CA, PKP2, PLA2G6, PPP1R13L, PTGER3, PVALEF, RAP1GDS1, RCSD1, ROCK1, ROCK2, RPS6KB1, RYR1, RYR2, SCN1A, SCN1B, SCN2B, SCN3B, SCN4A, SCN4B, SCN5A, SCN7A, SCNN1B, SGCA, SGCD, SLC6A8, SLC8A1, SLC9A1, SLMAP, SMAD5, SMPX, SMTN, SNTA1, SNTB1, SSPN, SSTR2, STAC, STAC2, STAC3, SULF1, SULF2, SYNM, TACR1, TACR2, TAFAZZIN, TBX2, TBX20, TBX3, TCAP, TIFAB, TMOD1, TMOD2, TMOD3, TMOD4, TNF, TNNC1, TNNC2, TNNI1, TNNI2, TNNI3, TNNT1, TNNT2, TNNT3, TPCN2, TPM1, TPM2, TPM3, TPM4, TRDN, TRIM63, TRPV1, TTN, UTRN, UTS2, VEGFB

Column: 41467_2022_31950_MOESM18_ESM.xlsx-gene_list-Collagen_TRIMER_csv
Caption: rehydration, antigen retrieval, and blocking, and then incubated with appropriate primary antibodies (Supplementary Data **15**)  Supplementary Dataset 15
Genes (67): C1QL1, C1QL2, C1QL3, C1QL4, C1QTNF1, C1QTNF2, C1QTNF3, C1QTNF5, C1QTNF6, C1QTNF7, CCBE1, COL10A1, COL11A1, COL11A2, COL12A1, COL13A1, COL14A1, COL15A1, COL16A1, COL17A1, COL18A1, COL19A1, COL1A1, COL1A2, COL20A1, COL21A1, COL23A1, COL24A1, COL25A1, COL27A1, COL28A1, COL3A1, COL4A1, COL4A2, COL4A3, COL4A4, COL4A5, COL4A6, COL5A1, COL5A2, COL5A3, COL6A1, COL6A2, COL6A3, COL6A6, COL7A1, COL8A1, COL8A2, COL9A2, COL9A3, COLEC10, COLEC11, COLEC12, COLQ, CTHRC1, DCN, EDA, EMID1, EMILIN1, EMILIN2, FCN1, GLDN, LOX, LUM, MSR1, SCARA3, WDR33

Column: 41467_2022_31950_MOESM18_ESM.xlsx-gene_list-steroid_biosynthetic_process
Caption: rehydration, antigen retrieval, and blocking, and then incubated with appropriate primary antibodies (Supplementary Data **15**)  Supplementary Dataset 15
Genes (145): ABCA2, ABCD3, ABCG1, ACAA2, ACBD3, ACLY, ACOT8, ADM, AKR1B1, AKR1B15, AKR1C3, AKR1C4, AMACR, APOB, APOE, ARMC5, ARV1, ASAH1, ATP1A1, BAAT, BMP2, BMP5, BMP6, CACNA1H, CES1, CFTR, CH25H, CLCN2, CYB5R1, CYB5R2, CYB5R3, CYP17A1, CYP19A1, CYP1A1, CYP27A1, CYP27B1, CYP2R1, CYP39A1, CYP3A4, CYP3A7, CYP46A1, CYP51A1, CYP7A1, CYP7B1, DDX20, DGKQ, DHCR24, DHCR7, DHH, DHRS11, DKK3, DKKL1, EBP, EGR1, ERG28, ERLIN1, ERLIN2, FAXDC2, FDFT1, FDPS, FDX1, FDXR, FGF1, FGF19, FGFR4, G6PD, GFI1, H6PD, HINT2, HMGCR, HMGCS1, HSD11B2, HSD17B1, HSD17B10, HSD17B11, HSD17B12, HSD17B2, HSD17B3, HSD17B6, HSD17B7, HSD3B1, HSD3B2, HSD3B7, IDI1, IGFBP7, INSIG1, INSIG2, LBR, LPCAT3, LSS, MALRD1, MBTPS1, MBTPS2, MED1, MSMO1, MVD, MVK, NFKB1, NPC1L1, NR0B1, NR1D1, NR5A1, NSDHL, OSBP, OSBPL1A, OSBPL2, OSBPL3, OSBPL6, OSBPL7, OSBPL9, PBX1, PLPP6, PMVK, POR, PPARGC1A, PRKAA1, PRKAA2, PRKAG2, PRLR, PROX1, RDH8, REST, SC5D, SCAP, SCARB1, SCP2, SDR42E1, SEC14L2, SF1, SIRT1, SLC27A2, SLC27A5, SNAI1, SNAI2, SOD1, SQLE, SRD5A1, SRD5A3, SREBF1, STAR, STARD3, STARD4, TM7SF2, TSPO, WNT4

Column: 41467_2022_31950_MOESM18_ESM.xlsx-gene_list-autophagy
Caption: rehydration, antigen retrieval, and blocking, and then incubated with appropriate primary antibodies (Supplementary Data **15**)  Supplementary Dataset 15
Genes (495): ABL1, ABL2, ACBD5, ACER2, ADRB2, AKT1, AMBRA1, ANXA7, ARFIP2, ARL8B, ARSB, ATF6, ATG10, ATG101, ATG12, ATG13, ATG14, ATG16L1, ATG16L2, ATG2A, ATG2B, ATG3, ATG4A, ATG4B, ATG4C, ATG4D, ATG5, ATG7, ATG9A, ATG9B, ATM, ATP13A2, ATP2A2, ATP5IF1, ATP6V0A1, ATP6V0A2, ATP6V0B, ATP6V0C, ATP6V0D1, ATP6V0D2, ATP6V0E1, ATP6V0E2, ATP6V1A, ATP6V1B1, ATP6V1B2, ATP6V1C1, ATP6V1C2, ATP6V1D, ATP6V1E1, ATP6V1E2, ATP6V1G1, ATP6V1H, AUP1, BAD, BAG3, BCAS3, BCL2, BCL2L11, BECN1, BID, BMF, BNIP3, BNIP3L, BOK, C19orf12, C9orf72, CALCOCO2, CALM1, CAMKK2, CAPN1, CAPNS1, CASP1, CASP3, CD84, CDC37, CDK5, CDK5R1, CERS1, CHMP2A, CHMP2B, CHMP3, CHMP4A, CHMP4B, CHMP4C, CHMP6, CISD1, CISD2, CLEC16A, CLN3, CLTC, CLU, CPTP, CSNK2A2, CTSA, CTSK, CTTN, DAP, DAPK1, DAPK2, DAPK3, DCAF12, DCN, DDIT3, DDRGK1, DEPDC5, DEPP1, DHRSX, DNM1L, DRAM1, DRAM2, DRD2, EEF1A1, EEF1A2, EHMT2, EI24, EIF4E, EIF4G1, EIF4G2, EIF4G3, ELAPOR1, EMC6, EP300, EPG5, EPM2A, ERCC4, ERN1, EVA1A, EXOC1, EXOC4, EXOC7, EXOC8, FBXL2, FBXO7, FBXW7, FEZ1, FEZ2, FIS1, FLCN, FNBP1L, FOXK1, FOXK2, FOXO1, FOXO3, FUNDC1, FUNDC2, FYCO1, FZD5, GABARAP, GABARAPL1, GABARAPL2, GAPDH, GATA4, GBA1, GFAP, GNAI3, GOLGA2, GPR137, GPR137B, GPSM1, GRAMD1A, GSK3A, GSK3B, HAP1, HAX1, HDAC10, HDAC6, HERC1, HGF, HGS, HIF1A, HK2, HMGB1, HMOX1, HSP90AA1, HSPA8, HSPB1, HSPB8, HTR2B, HTRA2, HTT, HUWE1, IFI16, IKBKG, IL10, IL10RA, ILRUN, IRF8, ITGB4, ITPR1, KAT5, KAT8, KDM4A, KDR, KEAP1, KLHL22, KLHL3, LAMP2, LAMP3, LARP1, LEPR, LGALS8, LIX1L, LRRK2, LRSAM1, LZTS1, MAP1LC3A, MAP1LC3B, MAP1LC3B2, MAP1S, MAP3K7, MAPK15, MAPK3, MAPK8, MAPT, MARK2, MCL1, MCOLN1, MEFV, MET, MFN2, MFSD8, MID2, MT3, MTCL1, MTCL2, MTCL3, MTDH, MTM1, MTMR14, MTMR3, MTMR4, MTMR8, MTMR9, MTOR, MUL1, MVB12A, NAMPT, NBR1, NEDD4, NHLRC1, NLRP6, NOD1, NOD2, NPC1, NPRL2, NRBF2, NRBP2, NSFL1C, NUPR1, OPTN, ORMDL3, OSBPL7, PACS2, PAFAH1B2, PARK7, PGAM5, PHB2, PHF23, PIK3C2A, PIK3C3, PIK3CA, PIK3CB, PIK3R2, PIK3R4, PIM2, PINK1, PIP4K2A, PIP4K2B, PIP4K2C, PJVK, PLAA, PLEKHF1, PLEKHM1, PLK2, PLK3, POLDIP2, PPARGC1A, PRKAA1, PRKAA2, PRKACA, PRKD1, PRKN, PSAP, PSEN1, PTPN22, PYCARD, QSOX1, RAB12, RAB1A, RAB1B, RAB23, RAB24, RAB33B, RAB35, RAB39B, RAB3GAP1, RAB3GAP2, RAB43, RAB7A, RAB8A, RALB, RASIP1, RB1CC1, RETREG1, RETREG3, RGS19, RHEB, RIPK2, RMC1, RNF152, RNF166, RNF185, RNF41, ROCK1, RPTOR, RRAGA, RRAGB, RRAGC, RRAGD, RUBCN, RUBCNL, S100A8, S100A9, SBF2, SCFD1, SCOC, SEC16A, SEC16B, SEC22B, SESN1, SESN2, SESN3, SH3BP4, SH3GLB1, SIRT1, SIRT2, SLC25A4, SLC25A5, SMCR8, SMG1, SMURF1, SNAP29, SNAPIN, SNCA, SNF8, SNRNP70, SNX14, SNX32, SNX5, SNX6, SPATA18, SPTLC1, SPTLC2, SQSTM1, SRC, SREBF1, SREBF2, SRPX, STAM, STAM2, STAT3, STBD1, STING1, STK11, STUB1, STX12, STX17, SUPT20H, SUPT5H, SVIP, SYNPO2, SYT11, TAB2, TAB3, TBC1D14, TBC1D17, TBC1D25, TBC1D5, TBK1, TCIRG1, TECPR1, TECPR2, TEX264, TFEB, TGFBRAP1, TICAM1, TIGAR, TLK2, TM9SF1, TMBIM6, TMEM150B, TMEM208, TMEM39A, TMEM41B, TMEM59, TMEM74, TOLLIP, TOMM7, TP53, TP53INP1, TP53INP2, TPCN1, TPCN2, TRAPPC4, TRAPPC8, TREM2, TRIB3, TRIM13, TRIM14, TRIM17, TRIM21, TRIM22, TRIM27, TRIM34, TRIM38, TRIM5, TRIM6, TRIM65, TRIM68, TRIM8, TSC1, TSC2, TSG101, TSPO, UBA5, UBQLN1, UBQLN2, UBQLN4, UBXN2A, UBXN2B, UBXN6, UCHL1, UFC1, UFL1, UFM1, ULK1, ULK2, ULK3, USP10, USP13, USP30, USP33, USP36, UVRAG, VAMP7, VAMP8, VCP, VDAC1, VIPAS39, VMP1, VPS11, VPS13A, VPS13C, VPS13D, VPS16, VPS18, VPS25, VPS26A, VPS26B, VPS28, VPS29, VPS33A, VPS33B, VPS35, VPS36, VPS37A, VPS37B, VPS37C, VPS37D, VPS39, VPS41, VPS4A, VPS4B, VPS51, VTA1, VTI1A, VTI1B, WAC, WASHC1, WDFY3, WDFY4, WDR24, WDR41, WDR45, WDR45B, WDR6, WDR81, WIPI1, WIPI2, XBP1, YOD1, ZC3H12A, ZFYVE1, ZKSCAN3, ZMPSTE24

Column: 41467_2022_31950_MOESM18_ESM.xlsx-gene_list-insulin-like_growth_factor_receptor_pathway
Caption: rehydration, antigen retrieval, and blocking, and then incubated with appropriate primary antibodies (Supplementary Data **15**)  Supplementary Dataset 15
Genes (35): AKT1, AR, BMP2, BMP5, CDH3, CILP, CRIM1, EIF2AK3, GH1, GHR, GHRH, GHRHR, GHSR, GIGYF1, GIGYF2, GRB10, IGF1, IGF1R, IGF2R, IGFBP1, IGFBP2, IGFBP3, IGFBP4, IGFBP5, IGFBP6, IRS1, MYORG, NKX3-1, PHIP, PIK3R1, PLCB1, TRIM72, TSC2, WNT1, ZFAND2B

Column: 41467_2022_31950_MOESM18_ESM.xlsx-gene_list-cell_death_in_response_to_oxidative_stress
Caption: rehydration, antigen retrieval, and blocking, and then incubated with appropriate primary antibodies (Supplementary Data **15**)  Supplementary Dataset 15
Genes (87): AKT1, ARL6IP5, ATF4, ATG7, BAG5, BCL2, CTNNB1, CYP1B1, DIABLO, ENDOG, FBXO7, FBXW7, FOXO3, FYN, GATA4, GBA1, GPR37, GPR37L1, GPX1, GSKIP, HDAC6, HGF, HIF1A, HSPB1, HTRA2, IL10, INS, JAK2, LANCL1, LRRK2, MAP3K5, MAPK7, MCL1, MEAK7, MELK, MET, MMP3, NCOA7, NFE2L2, NME5, NOL3, NONO, NOX1, NR4A3, OXR1, P4HB, PAGE4, PARK7, PARP1, PAWR, PDCD10, PDE8A, PDK1, PINK1, PJVK, PML, PPIA, PRKCD, PRKN, PRODH, PYCR1, RACK1, REST, RIPK1, RNF112, SFPQ, SIGMAR1, SIRT1, SLC1A1, SLC7A11, SOD1, SOD2, STK24, STK25, STK26, TBC1D24, TLR4, TLR6, TRAP1, TREM2, TRPM2, TSC1, TXN, UBQLN1, VNN1, WNT1, ZNF622

Column: 41467_2022_31950_MOESM18_ESM.xlsx-gene_list-MHC-II_genes
Caption: rehydration, antigen retrieval, and blocking, and then incubated with appropriate primary antibodies (Supplementary Data **15**)  Supplementary Dataset 15
Genes (11): HLA-DMA, HLA-DMB, HLA-DOA, HLA-DOB, HLA-DPA1, HLA-DPB1, HLA-DQA2, HLA-DQB1, HLA-DRA, HLA-DRB1, HLA-DRB5
